Gene lists read by software from the paper's tables and supplementary files (Rummagene). Names were converted to human gene symbols, whatever the organism studied; row order is not kept.

Genes (8): AIPL1, FKBP11, FKBP14, FKBP1A, FKBP1B, FKBP2, FKBP3, FKBP4
Column: fphar-09-01425.nxml--FKBPs
Caption: FKBP research has historically focused on human FKBP**1**  Overview of the key aspects of human FKBPs discussed in this reviewFKBP1AFKBP1BFKBP2FKBP11FKBP14FKBP10FKBP3AIPL1FKBP5FKBP4

Genes (10): AIPL1, FKBP10, FKBP11, FKBP14, FKBP1A, FKBP1B, FKBP2, FKBP3, FKBP4, FKBP5
Column: fphar-09-01425.nxml--Gene
Caption: FKBP research has historically focused on human FKBP**1**  Overview of the key aspects of human FKBPs discussed in this reviewFKBP1AFKBP1BFKBP2FKBP11FKBP14FKBP10FKBP3AIPL1FKBP5FKBP4

Paper: PMC6290070
